Paper: PMC5097156
Gene lists read by software from the paper's tables and supplementary files (Rummagene). Names were converted to human gene symbols, whatever the organism studied; row order is not kept.

Column: ncomms13312-s3.xlsx-Supp_Data_2_-_Supp_Fig_6a-Unnamed_1
Caption: Supplementary Data 2Mass spectrometric quantification of proteins captured by immobilized HIF-1α NODD and CODD Hyp-modified peptides compared to unmodified peptides (control). Fold change (and Log2 fold change) values derived from reporter ion intensities are listed. Data are represented in Supplementary Figure 6a and 6b, respectively
Genes (452): CPT1A, SNRPB2, TPI1, ANP32B, SNRPB, DSC1, DHCR24, CANX, ARPC4, RFC3, TRIP13, RTL8C, SLC25A5, SRSF3, NCCRP1, SLC25A10, ATP5F1C, EIF3F, SH3BP4, SMPD4, FADS1, TUBB4B, RACK1, PON2, PC, TRAM1, NDUFA6, SLC25A6, NUP214, PCBP2, DDX46, HSPB1, CAD, PDHA1, LRRC59, ARF4, COPA, EEF2, TNPO1, A2ML1, FHL2, MCCC2, SNRPD3, IPO7, GGCT, SF3B1, SLC1A5, TAP2, ARL8B, SUN2, EARS2, ACACA, XRCC6, SDHA, NCKAP1, PRSS21, LUC7L2, ELOB, HADHB, H3-3A, CHAF1B, RUVBL1, MAP7, SUCLG1, ELOC, TNFAIP2, MAPK1, PHGDH, MFAP1, SLC25A13, SERPINH1, RPA1, LPCAT1, RPS5, GALNT2, DYNC1H1, CLU, ATP5MK, DDX17, SEC61A1, ERF, DCD, GCDH, TARDBP, TELO2, NOL6, PRDX1, MCM7, FNDC3A, TMEM33, NUP205, RICTOR, TSPO, SCD, CAPZB, BDH1, CPS1, PTDSS1, RBM27, PYGL, THBS1, GLT8D1, CXCR4, CUL1, NUP93, ENO1, SLC25A22, UBAP2L, LDHA, SET, VHL, CPSF1, SERPINB12, ERGIC1, SF3B2, RPS4X, ABCC1, HDAC2, EMD, ARCN1, ATP1A1, CSK, NOLC1, SLC25A17, RUVBL2, GSK3A, PUF60, PCCA, ECH1, P4HB, SURF4, ACTB, NME1-NME2, TCP1, HSP90B1, PRDX2, NDUFS3, PYCR1, RCC2, HNRNPK, NONO, S100A9, GALK1, DPM1, RPA2, FASTKD5, HM13, CEP170, PKP1, TUBB6, S100A7, PRPF3, HELZ, TUBB, CSTA, SSR4, POF1B, ATP5PO, SQOR, TXN, CDC42, WDR33, CAMK2D, XPO1, ZNF281, SERPINB3, CD44, PHB1, RHOF, ESYT2, RBFOX2, CAMK2G, TMEM165, ANKHD1-EIF4EBP3, PFN1, LMNA, CTSD, NEDD8, COX15, PRORP, AKAP8, BTK, FASN, PCCB, ALDOA, GPC1, EIF4A1, SPTLC1, GLUD1, HTRA2, EFTUD2, B4GALT1, XPOT, POLDIP3, ACOT9, CLINT1, RAB10, GALNT7, NCOR2, TBK1, FANCI, ABI1, FASTKD3, ACOT8, GIGYF2, TIMM50, CLTC, TIMM44, IRAK1, CNP, SLC25A11, SUCLA2, UTP14A, VIM, XRCC5, PHF5A, HACD3, HSPA9, NUP98, S100A6, NOC4L, WASF2, HSP90AA1, SNRPA1, TM9SF1, CASP14, DLST, H2AC7, GBA1, ATP5F1B, FBXO31, DNAJA3, RPS27A, HNRNPF, HSPD1, ATP2A2, BSG, AIFM1, HADHA, SLC16A3, RAE1, RPS3, MAP7D3, ATP6V1H, SLC38A5, NUDT21, CAVIN1, PRG2, SLC25A3, MYL6, PTPMT1, ANTXR1, ARAF, RPL38, HSPA1A, RBM14, KDM1A, PCMT1, ALDH3A2, HNRNPU, MAPK14, P4HA2, SUCLG2, PFKP, ARHGEF2, TFRC, TBL1XR1, PRKDC, HSPA5, HSPE1, PPT1, PUM1, WASF1, SF1, AUP1, LGALS3BP, ASPH, ANXA2, STT3A, SIGMAR1, MYH9, HAX1, ATAD3A, GANAB, MSH6, TAOK2, DDX39A, TUBA4A, KPNB1, SLC25A24, NBR1, SAMHD1, SFPQ, DSG1, NDUFS2, ACADM, PGK1, IGF2R, LMNB1, ACAD11, TKT, SKP1, ANP32A, EIF4E2, RCOR1, ASPRV1, SRPRB, MRPS30, PDE3A, TFB2M, DNAJA1, FAR1, HSDL2, PPP1CA, U2AF2, PFKL, RPA3, CUL2, SLC7A11, ALG1, BAG3, HACD2, BAG2, RPN2, ERBIN, CRYAB, DDOST, TMEM87A, PTCD2, APOB, CYFIP1, CCT3, DYNLT1, SSR1, NUCLEOLIN, FABP5, ABCB7, MCCC1, RPN1, NUP153, ACACB, NUP88, CTSC, SEC16A, MAN1B1, NUP62, ATP5F1A, UQCRC2, SDC2, BANF1, HNRNPM, GGCX, TARS2, ARG1, EEF1A1, BLMH, AHSA1, SLC38A2, SSBP1, CPSF2, TUBG1, CSE1L, RTN4, FLG2, TM9SF3, FHL3, SF3B3, HSP90AB1, GAPDH, LPCAT2, ALDH1B1, FUS, SRP14, U2AF1, DDX3X, FLNA, PRPF8, PFKM, PDLIM7, GCN1, PCBP1, EEF1G, RFC5, NQO1, PPP6C, FIP1L1, STRAP, EWSR1, LSM14A, TECR, SLC7A5, SF3A1, PTPN13, HSD17B12, ECE1, SQSTM1, P4HA1, COPB1, NUP188, PSMC5, PML, ETFA, CRTC3, PRPF4, SLC16A1, GSE1, FLG, INTS6, CTSB, ERAL1, CPSF6, H4C1, MAP7D2, TUFM, TUBA1A, FBXO22, ZYX, SNRNP200, CLPTM1L, DNAJA2, RBX1, DBT, S100A8, CALR, FHL1, CCT4, PCNA, SLC27A4, TBC1D10B, COXFA4, NCBP1, NDUFA9, MATR3, HSPA8, PDHB, SEC22B, MAP7D1, PHB2, ARL6IP5, CPNE1, ARL1, DDB1, PKM, SLC2A1, ALYREF, TM9SF2, SPNS1, LAMP1, LGALS7, ACTC1, TGM1, DHCR7

Column: ncomms13312-s3.xlsx-Supp_Data_2_-_Supp_Fig_6b-Unnamed_1
Genes (418): SLC7A11, ZNF281, CPS1, RUVBL1, DSC1, S100A8, MTFR1L, DNAJA1, NOC4L, SMPD4, RTN4, GIGYF2, PRKDC, PTPMT1, CTPS1, MFAP1, TM9SF2, NUP214, NUP205, DNAJA2, SEC22B, UQCRC2, RBM14, CLTC, DDX39A, DYNLL1, CSTA, CERS2, CTTN, HSP90AA1, EIF5A, TUBB, PYCR2, MAP7, FBXO31, LMNA, SEC61A1, ALYREF, PCNA, SUCLA2, HNRNPA2B1, DDOST, CPNE1, TMED10, ATP6V1H, WNT5A, PKM, HELZ, KPNB1, FAR1, ALDOA, B4GALT1, HNRNPF, ARL8B, SNRPB, MAN1B1, MDH2, SERPINB4, MSH2, P4HB, SQOR, FNDC3A, TKT, PHB2, XRCC6, PCBP2, ERGIC1, PGK1, PDE3A, HSD17B12, FHL1, ETFA, ATAD3A, ITIH3, SFPQ, CPSF1, ARG1, GSE1, SFN, GANAB, EWSR1, BAG2, ALG1, MSH6, RPA3, PDIA3, NUP153, TRIP13, FLG2, NUP88, EEF1A1, AKAP8, SLC38A5, TNPO1, SNRPD3, XPOT, BCAP31, HNRNPH1, TELO2, ALDH1B1, HDAC2, HNRNPU, ABCB7, COPA, RBX1, STRAP, BSG, ACADM, ARCN1, RER1, PPIB, EEF2, DCD, MEST, MAP7D1, DNAJA3, ACTN4, FIP1L1, SEC13, FLNA, SLC25A6, ATP5F1B, SERPINB3, DLST, PFKL, PDHB, TMEM165, LPCAT1, NDUFS2, MAPKAP1, NBR1, SLC27A4, NONO, RPL23, TUBA1A, H4C1, TMEM33, FHL3, SIGMAR1, NME1-NME2, MAP7D3, ERGIC3, ACOT9, TMEM87A, H2AC7, ZYX, TPI1, DHCR7, FUS, CALR, TMLHE, TNFAIP2, ACTC1, NOLC1, ELOC, ATP5F1A, LAMP1, GPC1, AHNAK, SAMHD1, SKP1, RARS2, EIF4A1, ARL1, CPSF3, SDC2, GCDH, NUDT21, PAF1, CPSF6, BANF1, NQO1, RPN1, RBM27, CISD1, FASTKD5, XRCC5, SLC25A5, SSR4, CD59, PRDX1, DBT, HMGB1, SLC2A1, KDELR2, MYH9, SMC2, CAD, TFB2M, LMNB1, SQSTM1, IRAK1, LPL, CUL2, SERPINH1, CTSB, COPG1, CPSF2, COXFA4, GAPDH, SLC7A5, TGM1, HADHA, ARHGEF2, RPA1, HSPA9, ATP1A1, HSPD1, NDUFA9, CORO1A, SLC1A5, CNP, SNW1, AIFM1, ARPC4, NMNAT1, COPB1, P4HA1, ACACA, MPDU1, RPN2, RAB30, NEDD8, FABP5, RBFOX2, RTL8C, EIF4E2, CHAF1B, SLC25A10, ECH1, PCCB, VIM, ARL6IP5, LDHB, CS, FHL2, RUVBL2, TIMM50, RFC3, HSPB1, FASN, MYL6, DDB1, HSPE1, THBS1, FBXO22, ACOT8, NUP98, SERPINB12, HADHB, HNRNPK, LDHA, SUN2, ATP5F1C, HSDL2, ABCC1, COX15, SRP14, PTGES3, TAOK2, ANXA1, GCN1, WASF1, POLDIP3, KDM1A, HSPA5, PRPF4, NUP188, IDH3G, ATP5MK, SSR3, SCO2, SURF4, WASF2, SPNS1, PRPF3, PRG2, UTP14A, SLC16A3, DYNLT1, ERBIN, DHCR24, RPL38, FLNB, NUP93, RPS27A, ESYT2, TSPO, NCKAP1, CCT3, NDUFA6, SLC25A11, CRTAP, PDLIM7, MCCC2, TUBA4A, MRPS34, PDCD6, NUP62, MCCC1, CPT1A, TIMM44, BAG3, LRRC59, AHSA1, CSE1L, RACK1, SDHA, MCM7, TECR, GLUD1, MATR3, GALNT2, ARF4, TM9SF3, P4HA2, STT3A, SNRPA, HNRNPM, PON2, ERF, OXA1L, ARAF, HSPA1A, SUCLG2, WDR1, HSPA8, DDX3X, AUP1, DSG1, RRBP1, DYNC1H1, NUDT5, EMD, H3-3A, TCP1, PDHA1, TUFM, SLC25A13, ENO1, INTS6, SLC25A3, FADS1, RPA2, PARP1, CAVIN3, PFKM, LGALS7, CTSC, PSMB2, CAPZB, CLPTM1L, EEF1G, ANKHD1-EIF4EBP3, NDUFS3, NDUFA5, XPO5, MAP7D2, RPS3, MSN, SSR1, SLC25A24, XPO1, SPTLC1, PPT1, ELOB, VHL, PRDX2, DPM1, ECE1, PCCA, ACLY, PHGDH, PC, CAVIN1, ATP2A2, PHB1, RICTOR, UBAP2L, PCBP1, ACTB, CLU, S100A6, RPS4X, TBC1D10B, S100A9, ANXA2, SCAMP2, LSM14A, G6PD, TBL1XR1, CTSD, AHSG, CASP14, RHOF, ABI1, SUCLG1, SSBP1, LGALS3BP, TUBB6, TAP2, YIPF5, ACACB, PYCR1, AGPS, BDH1, ACAD11, RFC5, TFRC, PML, BZW1, HSP90AB1, PRSS21, CYFIP1, PFKP, HACD3, RPS7, MTHFD2

Column: ncomms13312-s2.xlsx-Supp_Data_1-Unnamed_1
Caption: Supplementary Data 1Chemoproteomic target profiling of VHL inhibitors using a VH125- derived bead matrix using either VH125 or an inactive Pro-containing compound as competitor. Quantified proteins and IC50 values derived from reporter ion intensities are listed. Data are represented in Supplementary Figures 4 and 5, respectively
Genes (631): DHX15, POLR1C, CCDC88C, PSMA2, CCDC88A, COPS4, RPL38, BZW1, THOP1, MCM5, FLVCR1, PSMB7, LGALS7, CCT7, CAND1, PSMD13, PSME2, TFAM, PSMD4, POF1B, EEF1A1, SPTAN1, EIF6, TRMT112, NCAPG, PSMA7, PPIB, CUL2, ACLY, DNAJC7, AP3B1, IARS1, MRPS27, RANBP2, PSMC2, BAG2, USP5, RAB1A, PRDX4, NCAPH, CDC23, NSF, EEF1D, PFN1, COPE, PSMB2, MIA3, BOLA2, BUB1B, EEA1, RPS27A, EEF1A2, SEMG1, MDH1, CRKL, PDIA6, PTER, RAB11B, ANXA5, HSPA1A, TFRC, SF3B1, HUWE1, EIF3M, POLR1B, HTATSF1, P4HB, UCK2, MYH9, PRDX2, HNRNPH1, LRRFIP1, ENO1, PPP2R1A, EIF3K, RPL11, BIRC6, LMAN1, RPS15A, NES, DUT, EIF3E, PFN2, ACTL6A, PSMA5, PSMD8, EIF3C, DCD, PODXL, FUS, EZR, FN3KRP, DYNC1LI2, RAB1B, ATP5PD, HSP90AB1, GRWD1, SFN, RTN3, SUB1, PKM, POLR2E, PSMD12, RELA, TUFM, OGDH, TBL1XR1, PFKL, UNC45A, CACYBP, ATP5F1A, GTF2F2, TRRAP, HNRNPM, HSPA4L, PSMC1, PARP1, PHB2, PSMD11, SNRNP40, RFC5, TXNRD1, SNRPE, UBA6, SLC38A5, CIP2A, ATP2A2, SLC7A11, HNRNPA2B1, SEPTIN11, FLG2, BLMH, PIK3R4, USP9X, TNPO1, COPS8, TARS1, CAD, UGGT1, RPS3, COXFA4, DDOST, EEF1G, MRPS23, DYNC1LI1, DHCR7, RPL7, STRAP, SNRNP200, PRKCSH, GART, PSMC4, PLOD1, DNAJA1, FHL2, ASS1, PFKM, TSN, COPB2, SACS, MTREX, SEC61A1, RPL30, EPRS1, DCTN2, PRDX3, PSMA3, TMEM33, ATP5F1C, PSMA4, IPO9, RRBP1, YWHAH, MRPS2, TUBA1A, TCP1, CSTA, SPTBN1, RAD50, PRPF19, RAB7A, EIF5A, TRIM28, TGM1, DYNC1I2, RCN1, ECH1, CAPN2, CDC42, TPR, CANX, PHB1, TUBB4B, SMN1, EIF3F, GANAB, CCT6A, AHCY, DNAJC13, PPAT, TLN1, DLD, EFTUD2, DLST, SERPINB12, RANGAP1, PCMT1, PRMT5, GOLGB1, PSMB5, TKT, ARG1, DENND2C, USO1, FLNA, VCP, PABPC1, NONO, COPA, SLC16A3, KIF11, HSPBP1, PFKP, TUBA4A, MCM2, PSMB3, PAIP1, SF3A2, EIF3J, TRIM25, UBR4, BAG3, UBTF, EEF2, COPS5, SRPK1, CFL1, WARS1, EIF3G, WDR26, RARS1, MRPL18, PCBP1, DNAJA2, PRPF8, GPI, FRYL, PCNA, XPO1, MRPS28, PSMA6, DARS1, CKAP4, SKP1, HSP90B1, SEC13, ANP32E, AARS1, NCCRP1, CCT5, H4C1, PPP6R3, CAT, DIAPH1, ATP5PB, RAB2A, MT-ATP6, ACTR1A, DCTN1, COLGALT1, NAP1L4, TRAP1, ZRANB2, TXLNA, FARSB, CD44, MAGEA4, GCN1, PPP2R5C, RAB5A, PDIA4, PTGES3, GNB4, AKR1C3, LRRK2, MCM7, HNRNPK, NDUFS3, EIF4E, SKIC8, CDC37, LGALS3BP, PRKDC, YWHAZ, HSPA4, SF3B6, HSPD1, PSMD5, ACADVL, IPO7, PPP6C, TIMM50, RPS17, DECR2, PTCD3, RAB10, DYNC1H1, CNOT9, CCT4, PSME3, HDAC10, PSMD3, NCAPD2, DCTN3, NUCLEOLIN, ECHS1, ANXA2, HADHB, SSB, TRIP11, CSTB, NAPA, CALR, COPS2, GGCT, RPL12, CNBP, PPP1CA, FKBP4, EPS15L1, PSMD14, BLOC1S5, ERP29, KTN1, RPS5, EIF3B, GPD2, UCHL5, EIF4G1, TK1, CKB, STOM, SEPTIN7, MTHFD1, HADHA, MVP, RBBP7, MCM6, EDC4, PSME4, SLC25A3, COPB1, PRG2, MDN1, LARS1, DDX3X, FDPS, SEC23B, HNRNPF, SRP14, YWHAQ, PPP2R2A, SQSTM1, CDC16, KPNA4, TPM3, PHF5A, PSMB6, CLIC1, G6PD, LRRC15, RABGGTB, ANP32A, CLTA, PKP1, LDHA, PDHB, GSPT1, CPS1, CSK, RPSA, EIF3I, SDHA, OGT, CTSD, DDX20, VARS1, GAPDH, RAB14, BAG6, DHX36, RUVBL2, SMARCC2, GEMIN4, ARID1A, PDE12, SET, CPT1A, SPAG5, RPS20, KPNB1, SEPTIN9, EIF3L, CASP14, GOLGA2, PLOD3, PSME1, PPIH, SLC25A5, CSE1L, CMBL, GCC2, SF3B4, GSR, SMC4, PSMA1, ELOB, HSPB1, ACACA, SUCLA2, RAB6A, ARL1, PGK1, MON2, RUVBL1, FKBP15, OTUB1, GOLGA3, NPM1, RAB18, TACC2, SF3B3, CCT3, U2AF2, DDB1, CPSF3, RRM1, SSBP1, INF2, FLNB, SNRPA1, NOLC1, ALDOA, KIF5B, MRPS22, TRIP13, HSP90AA1, MIA2, VIM, KLC1, CKAP5, PDHA1, EIF2S1, PSMC6, RPL22, CAP1, NCBP1, EIF5, RTN4, ATP1A1, PSMC5, ANXA1, ERGIC1, LUC7L2, MRPL39, SERPINB1, PRDX6, LDHB, RANBP9, SMC3, TPI1, CCT2, DSG1, DNAJC9, SMARCE1, PPP4C, EEF1E1, CRNN, GMDS, CCT8, GFPT1, HDAC6, DAP3, PHGDH, YWHAG, STK10, MCM3, TFG, PM20D2, MAT2A, IDH1, CARM1, CIAO1, UBA1, PSMC3, CAPZB, FABP5, SF3A3, OPA1, MED1, CARS1, PSMB1, PDIA3, GSDMA, CPSF1, HNRNPC, RAB5C, GLOD4, HSPH1, LACTB, AIMP2, ATP5F1B, EIF3H, PRKACA, ECPAS, NUMA1, HSPA9, PRMT1, HSPA5, UACA, RAN, DLAT, IPO5, ST13, VHL, SMARCC1, ANAPC1, AHNAK, RBX1, NUP210, WDR5, HDAC2, NUDC, TGM3, DYNLL1, S100A11, PSMD1, PSMD10, BUB3, CTTN, PARK7, ATAD3A, PEF1, UQCRC1, NUP160, VASP, RPS12, SEC16A, GMPS, PSMD2, EIF4A1, VDAC2, MAT2B, VPS35, SNRPB, LDLR, GOLIM4, PDHX, LMNA, MRPL44, ACP1, KHSRP, RBBP4, PPP2CA, LPCAT1, RFC3, RACK1, S100A8, STIP1, PAICS, FASN, LANCL2, MRPL49, NRDC, PUF60, ACTB, XRCC5, PLS3, GSTM3, RPN1, STAT5B, MAPK1, YWHAE, PSMB4, SMC1A, IQGAP1, POLR2H, SF3A1, HSPA8, PCBP2, CAPZA2, PSMD6, MCM4, TUBB, CLTC, MYL6, GCLM, PCNT, SIGMAR1, CNN2, C1QBP, NME1-NME2, ADRM1, STAT3, NUDT21, CAPZA1, KARS1, ACADM, GTF3C3, ARID2, RPS19, HACD3, EEF1B2, CNOT1, PRDX1, SERPINB3, PRKAR2A, DSC1, SRP54, IMPDH2, DNAJC10, NUP155, AIMP1, EIF2S3, NIPSNAP2, SHTN1, TXN, LRPPRC, MSN, SMC2, DSTN

Column: ncomms13312-s2.xlsx-Supp_Data_1-Unnamed_9
Genes (569): PSMD2, PSMD6, RAN, CMBL, COPG1, ATP5F1A, DDB1, RAB1A, RCN1, MCM3, GPI, PRPF8, SF3B6, PSMC1, FLNB, KIF5B, MYH9, PSMD3, DYNC1H1, PSMD10, DENND2C, HSPA8, DNAJA2, PRMT5, NCBP1, MVP, MON2, MRPS28, MAT2A, CFL1, ACACA, EIF3G, NCCRP1, KARS1, DLAT, SMARCE1, NUMA1, TUBA4A, FARSA, BUB3, PSMB4, PRKAR2A, TRIP11, PSMB6, TIMM50, IARS1, SHTN1, MRPL39, TPI1, USP5, PSMC6, SUCLA2, RARS1, SLC7A11, EIF3I, TUBB, PHB2, RAB11B, HNRNPF, MRPS22, USO1, PSMA4, MRPS2, PSMD5, MDH1, ERP29, DYNC1I2, CPSF3, EEA1, U2AF2, TXNRD1, PSMB1, ACTR1A, DIAPH1, NRDC, IQGAP1, SEC23B, LUC7L2, EPRS1, OPA1, PSMD4, CDC37, HDAC2, KPNA4, SF3A1, CAP1, CLIC1, WARS1, EEF1G, PLOD3, ECHS1, POLR1C, RPS3, THOP1, AKR1C3, OTUB1, PDIA4, NPM1, AHCY, KLC1, SNRPA1, EIF5A, IPO5, PPIB, RAB1B, EIF3C, TUBB4B, SET, NUCLEOLIN, RFC3, RPS15A, OGDH, TPM3, DNAJC10, IPO7, ADRM1, LACTB, IPO9, ATP5PD, DDOST, RAB18, RPS19, CLTA, EIF3E, RTN3, PRDX1, SMC3, EEF1D, CDC23, PSMA5, RRBP1, PHF5A, DUT, AIMP2, RANBP9, LMNA, SDHA, DDX3X, RPS17, CCDC88C, CAND1, ATP1A1, EIF3J, EIF4G1, PDIA3, ARG1, HSPH1, CAPZA1, ENO1, SLC25A3, ACADM, RBBP4, PFN2, CIP2A, RANGAP1, ECPAS, FABP5, UBR4, IMPDH2, RPL38, RBBP7, S100A11, GCLM, PFKP, GOLGA3, TK1, COPS5, RPSA, ATP2A2, DYNC1LI1, DSC1, XRCC5, PEF1, TGM1, SRP14, PFKL, EIF2S1, PSMD12, P4HB, AIMP1, GCC2, CIAO1, MT-ATP6, PKP1, RAB2A, TFG, ARID1A, NCAPG, EEF2, CLTC, GRWD1, CNOT1, LDLR, H4C1, PSMC2, FKBP4, PAICS, SERPINB1, ANP32A, PSMA1, CCT3, PSMB5, CAD, UBA1, EIF3L, ATP5F1C, LMAN1, PLS3, PABPC1, CCT2, SNRNP40, RAB5C, DHX15, EIF3K, POF1B, G6PD, HACD3, GAPDH, KHSRP, COPE, HDAC10, TARS1, GSDMA, COLGALT1, EEF1A1, SERPINB3, EIF3B, CASP14, INF2, ELOB, EFTUD2, TXN, HSPA4L, SF3B1, HSP90B1, CPT1A, RFC5, PRDX3, GSR, RAB5A, FASN, PDHB, YWHAE, FLNA, HNRNPA2B1, ECH1, PSMA2, CSK, CARS1, ANXA2, DDX20, WDR5, TRAP1, PRKACA, FLG2, MIA3, GSTM3, PSMC4, PPIH, TUBA1A, ACTL6A, NUP210, PPP6C, RPL22, UBTF, CSTB, CALR, DLST, HSPA4, DNAJA1, TRMT112, CTSD, SEMG1, ERGIC1, RPN1, NONO, AARS1, RAB6A, RAB14, SERPINB12, LGALS7, SF3A2, DAP3, CAPN2, PDHA1, DCTN1, HNRNPH1, MCM2, VARS1, PLOD1, GCN1, DLD, PHGDH, SMC2, CANX, HSPB1, RPL12, HNRNPM, ATP5F1B, LARS1, HSPA9, PSMA6, PRKDC, TMEM33, CACYBP, DNAJC13, PPP4C, SRPK1, PRDX4, NSF, PFN1, KIF11, CAPZB, SLC25A5, EEF1A2, PARP1, SPTAN1, RPL11, SNRPE, GOLIM4, PSME4, PRDX2, TSN, MCM5, PPP2CA, KTN1, HSPA5, EIF3F, HADHA, GANAB, MAPK1, ANP32E, TRIM25, SPTBN1, SEPTIN7, MIA2, EEF1B2, SFN, BAG6, RUVBL1, FDPS, TCP1, PARK7, POLR2H, FLVCR1, PPP2R2A, S100A8, EIF3M, CCT4, PCBP1, SMN1, LRPPRC, SEC13, ZRANB2, MCM7, TRIP13, RPS5, PGK1, RPS12, COPA, SLC16A3, EIF4A1, EDC4, TFAM, CKAP5, CSTA, GFPT1, PIK3R4, HNRNPK, CCT7, RPS27A, EIF5, MTHFD1, RPL7, SNRPB, RBX1, CCT6A, RAD50, MRPS27, TLN1, ATP5PB, DNAJC7, EEF1E1, SEPTIN11, RANBP2, COPS4, EZR, CPS1, ST13, DCD, CNOT9, PSMD8, AP3B1, EIF4E, CTTN, PKM, EIF2S3, SRP54, LGALS3BP, CNN2, BZW1, ASS1, NUDC, AHNAK, PODXL, CCDC88A, WDR26, PRPF19, GEMIN4, GMDS, YWHAG, SF3B4, BLMH, COPS2, PRKCSH, HSPA1A, SEPTIN9, CNBP, VCP, DECR2, CCT8, PCMT1, NME1-NME2, CAPZA2, UBA6, ACADVL, PSMD14, EIF6, PSMD11, SMC4, CARM1, VPS35, TBL1XR1, NOLC1, C1QBP, NAP1L1, PPP6R3, VHL, PTER, TRIM28, RUVBL2, SF3A3, LPCAT1, CCT5, ANXA5, DARS1, COPB1, MSN, DNAJC9, YWHAZ, PSMB3, PFKM, COPB2, PPP2R1A, CAPNS1, RTN4, YWHAH, GOLGA2, UGGT1, HSP90AB1, MRPL49, PTGES3, PCBP2, RAB7A, SKIC8, CSE1L, PSMA3, PUF60, BLOC1S5, NAPA, SQSTM1, TPR, LDHB, PRDX6, PSMB2, NDUFS3, RELA, RAB10, GOLGB1, CD44, STIP1, DCTN3, DYNC1LI2, GPD2, PSME1, LRRFIP1, HSPBP1, TKT, CRKL, RPL30, TFRC, MTREX, GTF3C3, MDN1, CAT, ARL1, TGM3, FN3KRP, PSMD13, FKBP15, PDHX, MCM4, DCTN2, POLR2E, TRRAP, NCAPH, NUDT21, TXLNA, SSBP1, NUP160, ACLY, RACK1, DSG1, GTF2F2, PSMA7, GMPS, YWHAQ, PRMT1, FARSB, ALDOA, STRAP, MCM6, TNPO1, CUL2, PCNA, NUP155, OGT, HTATSF1, UCK2, DYNLL1, XPO1, SKP1, PSMC5, PDIA6, LDHA, ANXA1, IDH1, GART, NAP1L4, ACTB, UQCRC1, PSMB7, CDC16, HUWE1, HSP90AA1, SF3B3, EIF3H, CKB, UNC45A, NIPSNAP2, DSTN, SMC1A, KPNB1, HSPD1, PSMC3, PSME2, PSME3, PSMD1, RPS20, BAG2, GSPT1, CRNN, SPAG5, SEC61A1, MYL6, SUB1, SNRNP200, TUFM, SSB
